Gene lists read by software from the paper's tables and supplementary files (Rummagene). Names were converted to human gene symbols, whatever the organism studied; row order is not kept.

Genes (9): BAK1, BCL2L11, CASP9, GADD45A, REL, RELA, TNFSF8, TP73, VDAC1
Column: v1.xml-Table_2-Gene_Symbolb

Paper: PMC2725434
